Source: Rummagene, which extracts columns of genes from supplementary tables. Genes are given as human symbols even where the study used another organism, and not in the table's order.

Genes (7): CYP1A2 CYP2B6 CYP2C9 CYP2D6 CYP2E1 CYP3A4 SLC35A2
Column: molecules-28-00621.nxml--Unnamed_0
Caption: rates were calculated using the linear correlation of formed metabolite (pmol/106 cells) in time (**Table 1**)  Comparison of enzyme-specific metabolite formation rates in HL-ICOs, PHHs and HepaRGCYP1A2CYP2B6CYP2C9CYP2D6CYP2E1CYP3A4UGT

Paper: PMC9867526
